Gene lists read by software from the paper's tables and supplementary files (Rummagene). Names were converted to human gene symbols, whatever the organism studied; row order is not kept.

Genes (26): YTHDF2, ZC3H13, IGF2BP1, RBM15B, RBM15, IGFBP3, HNRNPA2B1, YTHDF1, HNRNPC, WTAP, IGFBP2, LRPPRC, YTHDC1, IGFBP1, METTL3, YTHDC2, FMR1, VIRMA, CBLL1, ALKBH5, ELAVL1, YTHDF3, FTO, RBMX, METTL14, METTL16
Column: 12882_2024_3549_MOESM1_ESM.docx-0-Gene

Paper: PMC10988804
